Paper: PMC7002446
Gene lists read by software from the paper's tables and supplementary files (Rummagene). Names were converted to human gene symbols, whatever the organism studied; row order is not kept.

Column: 41419_2020_2272_MOESM2_ESM.docx-1-Gene_Symbol; 41419_2020_2272_MOESM2_ESM.docx-1-Gene_ID
Caption: Supplemental
Genes (33): PAX6, AKR1C2, FGF2, ABCA1, MBNL3, BMP2, TUB, STAT5A, IFIT2, ABCG2, ANGPT1, HERC5, AKR1C1, FOLR1, IL7R, EFNA5, OASL, LRRK1, ITGB4, OAS3, IL15, TBX3, SPP1, ABCA13, PIK3R1, KLF4, FZD3, FZD10, ISL1, CNTF, FHL1, IFIH1, JAK2
